Paper: PMC12024365
Gene lists read by software from the paper's tables and supplementary files (Rummagene). Names were converted to human gene symbols, whatever the organism studied; row order is not kept.

Column: antioxidants-14-00418.nxml-Table_2-Primer_Name
Genes (10): ACAA1, ACSBG2, ADIPOQ, APOC3, FABP3, FABP4, HMGCS2, ME1, PCK1, SCD
